Source: Rummagene, which extracts columns of genes from supplementary tables. Genes are given as human symbols even where the study used another organism, and not in the table's order.

Genes (12): AR EZH2 FOXA1 MAGI2 MED12 MYC MYCN NKX3-1 PTEN SPINK1 SPOP TP53
Column: oncotarget-05-7217.nxml--Genes_and_alterations
Caption: of androgen responsive promoter TMPRSS2, and loss of function of the prostate tumor suppressor NKX3.**1**  Molecular pathways in prostate cancerARAR cofactors and regulators NCOA1,2,3; NCOR1, NCOR2, TNK2 and moreFOXA1Androgen synthesis enzymes: CYP17 etcTMPRSS2:ERG, other ETSNKX3.1PTENMAGI2PIK3CA1 catalytic subunitPHLPP1/2Akt1SPOPSPINK1MYCNMYCMED12EZH2BMITP53Aurora A kinase

Paper: PMC4202120
